Gene lists read by software from the paper's tables and supplementary files (Rummagene). Names were converted to human gene symbols, whatever the organism studied; row order is not kept.

Genes (1707): AAK1, AAMP, AAR2, AARS1, AARSD1, ABCC1, ABCD3, ABL1, ABL2, ABRAXAS2, ACACA, ACAD10, ACAD8, ACAD9, ACADM, ACADVL, ACAP1, ACAT1, ACAT2, ACLY, ACO2, ACOT7, ACSL3, ACTB, ACTG1, ACTL6A, ACTN1, ACTN4, ACTR1A, ACTR2, ACTR3, ACTR6, ACVR1, ACVR1B, ACVR2B, ADA, ADD1, ADD3, ADNP, ADRM1, ADSL, AFG3L2, AGK, AGPS, AHCY, AHCYL2, AHSA1, AIFM1, AIMP2, AIP, AKAP8, AKAP8L, AKR1B1, AKT1, AKT2, ALB, ALDH18A1, ALDH1A1, ALDH1B1, ALDH3A2, ALDH9A1, ALG1, AMPD2, ANAPC1, ANAPC10, ANAPC5, ANAPC7, ANKRD28, ANKRD44, ANP32A, ANP32B, ANP32E, ANXA1, ANXA11, AP1G1, AP1M1, AP2A2, AP2B1, AP2M1, AP2S1, AP3B1, AP3D1, APEH, APEX1, API5, APIP, APOBEC3C, APRT, AQR, ARAF, ARCN1, ARF3, ARHGAP1, ARHGAP17, ARHGAP45, ARHGDIA, ARHGDIB, ARHGEF1, ARHGEF2, ARHGEF6, ARHGEF7, ARID1A, ARID1B, ARID2, ARIH1, ARK2N, ARL1, ARPC1B, ARPC2, ASF1A, ASH2L, ATAD3A, ATIC, ATL3, ATP1A1, ATP1B3, ATP2A2, ATP2A3, ATP5F1A, ATP5F1B, ATP5F1C, ATP5PB, ATP5PO, ATP6V0D1, ATP6V1A, ATP6V1B2, ATP6V1E1, ATP6V1F, ATP6V1H, ATXN10, ATXN2L, AUP1, AURKA, AURKB, AZI2, BABAM1, BABAM2, BAG2, BAG6, BAZ1A, BAZ1B, BAZ2A, BCAS2, BCAT1, BCCIP, BCKDHA, BCL11B, BECN1, BLK, BLMH, BLVRA, BMP2K, BMPR1A, BMPR2, BMS1, BOP1, BPTF, BRAF, BRCC3, BRIX1, BRSK1, BSG, BTAF1, BUB1, BUB3, BUD31, BZW1, BZW2, C1QBP, C2CD5, CAB39, CABLES2, CACYBP, CAD, CALCOCO2, CALM1, CAMK1D, CAMK2D, CAMK4, CAMKK1, CAMKK2, CAND1, CANX, CAP1, CAPG, CAPN1, CAPRIN1, CAPZA1, CAPZA2, CAPZB, CARM1, CARS1, CASC3, CASP3, CAT, CBLL1, CCAR2, CCDC47, CCDC6, CCNA2, CCNB1, CCNB2, CCNC, CCNH, CCNK, CCNL1, CCNL2, CCNQ, CCNT1, CCNT2, CCT2, CCT3, CCT4, CCT5, CCT6A, CCT7, CCT8, CD2, CD3E, CD4, CDC123, CDC16, CDC23, CDC27, CDC37, CDC40, CDC42, CDC42BPA, CDC45, CDC5L, CDC73, CDIPT, CDK1, CDK10, CDK12, CDK13, CDK16, CDK17, CDK18, CDK2, CDK5, CDK5RAP3, CDK6, CDK7, CDK9, CDKL5, CELF1, CENPB, CEPT1, CERT1, CFAP20, CFL1, CHAF1B, CHAMP1, CHCHD3, CHD1, CHD4, CHD8, CHEK1, CHEK2, CHI3L2, CHUK, CIAO1, CILK1, CIT, CLEC11A, CLIC1, CLK1, CLK4, CLNS1A, CLPB, CLPP, CLPX, CLTC, CLUH, CNDP2, CNOT1, CNOT2, CNOT6L, CNP, CNPY2, COG7, COMMD3, COPA, COPB1, COPB2, COPE, COPG1, COPG2, COPS2, COPS3, COPS4, COPS5, COPS6, COPS7A, COPS7B, COPS8, COQ8A, CORO1A, CORO1C, COTL1, COX4I1, CPOX, CPSF1, CPSF3, CPSF6, CPT1A, CRLF3, CRNKL1, CRYBG1, CS, CSDE1, CSK, CSNK1A1, CSNK1D, CSNK1G1, CSNK2A1, CSNK2A2, CSNK2B, CSTF1, CTCF, CTDP1, CTDSPL2, CTNNBL1, CTPS1, CTR9, CTSB, CTSC, CTSD, CTSG, CUL1, CUL2, CUL3, CUL4A, CYB5R3, CYFIP1, CYFIP2, CYRIB, DAP3, DARS1, DAXX, DAZAP1, DBN1, DBR1, DCAF1, DCAF7, DCK, DCP1A, DCPS, DCTN1, DCTN2, DCTN4, DDB1, DDOST, DDR1, DDX1, DDX17, DDX18, DDX21, DDX23, DDX24, DDX39A, DDX3X, DDX41, DDX42, DDX46, DDX5, DDX6, DEF6, DERA, DFFA, DGKA, DHCR24, DHCR7, DHPS, DHX15, DHX16, DHX29, DHX30, DHX9, DIAPH1, DKC1, DLAT, DLD, DLST, DNAAF10, DNAAF5, DNAJA1, DNAJA2, DNAJA3, DNAJB11, DNAJC3, DNAJC7, DNAJC9, DNM1L, DNM2, DNMT1, DNMT3A, DNPEP, DOCK2, DOCK7, DPF2, DPM1, DPP3, DPYSL2, DR1, DRG1, DRG2, DSTN, DUT, DYNC1H1, DYNC1I2, DYRK1A, DYRK1B, DYRK2, ECH1, ECHS1, EDC4, EEA1, EED, EEF1A1, EEF1B2, EEF1D, EEF1E1, EEF1G, EEF2, EFTUD2, EHMT1, EHMT2, EIF1AX, EIF2A, EIF2AK2, EIF2AK4, EIF2B1, EIF2B2, EIF2B3, EIF2B4, EIF2S1, EIF2S2, EIF2S3, EIF3A, EIF3B, EIF3C, EIF3D, EIF3E, EIF3F, EIF3G, EIF3H, EIF3I, EIF3J, EIF3K, EIF3L, EIF3M, EIF4A1, EIF4A2, EIF4A3, EIF4E, EIF4G2, EIF5, EIF5A, EIF5B, EIF6, EIPR1, ELAC2, ELMO1, ELOC, ELOVL5, ELP1, ELP2, ELP3, EMC1, ENO1, ENO2, EPHA3, EPHB2, EPHB6, EPRS1, ERAP1, ERAP2, ERGIC1, ERH, ERLIN1, ERLIN2, ERN1, ERO1A, ERP44, ESD, ESYT1, ESYT2, ETF1, ETFA, ETNK1, EXOC1, EXOC4, EXOC8, EXOSC2, EXOSC3, EXOSC4, EXOSC7, EXOSC8, EXOSC9, EZR, FABP5, FADS2, FAF2, FAM120A, FAM91A1, FANCD2, FANCI, FAR1, FARSA, FASN, FBL, FDFT1, FDPS, FECH, FER, FERMT3, FGFR1, FGR, FH, FHIP2A, FIBP, FIG4, FKBP4, FKBP8, FLII, FLNA, FLNB, FLOT1, FMNL1, FN3KRP, FNBP1, FNTA, FTO, FYB1, FYN, G3BP1, G3BP2, GABARAPL2, GAK, GALK1, GALNT2, GANAB, GAPDH, GAPVD1, GAR1, GART, GBF1, GCDH, GCN1, GDI1, GDI2, GEMIN2, GEMIN4, GEMIN5, GET4, GFPT1, GGH, GINS3, GINS4, GIT2, GLB1, GLCCI1, GLG1, GLRX3, GLUD1, GLUL, GMDS, GMFG, GMPS, GNA11, GNAI2, GNAQ, GNAS, GNB2, GNE, GNL1, GOLGB1, GOT2, GPHN, GPI, GPS1, GRIPAP1, GRK2, GRK3, GRPEL1, GRWD1, GSK3B, GSPT1, GSR, GSS, GSTM1, GSTO1, GSTP1, GTF2F2, GTF2I, GTF3C3, GTF3C4, GTF3C5, H1-10, H1-2, H1-3, H1-5, H2AC21, H2AX, H2AZ1, HACD2, HACD3, HADH, HADHA, HADHB, HAGHL, HARS1, HASPIN, HAT1, HAUS3, HAX1, HCFC1, HDAC1, HDAC10, HDAC2, HDAC3, HDAC6, HDGF, HDLBP, HECTD3, HERC2, HEXB, HINT1, HIPK1, HIPK3, HLA-A, HLTF, HM13, HMG20A, HMGA1, HMGB1, HMGB3, HMGCS1, HMOX2, HNRNPA1, HNRNPA2B1, HNRNPA3, HNRNPAB, HNRNPC, HNRNPD, HNRNPF, HNRNPH1, HNRNPK, HNRNPL, HNRNPLL, HNRNPM, HNRNPR, HNRNPU, HNRNPUL1, HNRNPUL2, HSD17B11, HSD17B4, HSP90AA1, HSP90AB1, HSP90B1, HSPA14, HSPA1A, HSPA4, HSPA4L, HSPA5, HSPA8, HSPA9, HSPD1, HSPH1, HTATSF1, HUWE1, HYOU1, IARS1, IARS2, ICMT, IDE, IDH2, IDH3A, IDH3B, IFI16, IGF1R, IGF2R, IKBKB, IKBKE, IKZF1, IKZF2, ILF2, ILF3, ILK, IMMT, IMPDH2, ING1, INPP4A, INSR, INTS13, INTS14, IPMK, IPO5, IPO7, IPO9, IQGAP1, IQGAP2, IRAK1, IRAK4, ISG15, ISOC1, ISOC2, ISY1, ITGA4, ITGAL, ITGB2, ITK, JAK1, JAK3, JMJD1C, KARS1, KAT7, KDM1A, KDM3B, KHDRBS1, KHSRP, KIF11, KIF15, KIF4A, KIF5B, KLC1, KPNA1, KPNA2, KPNA3, KPNA4, KPNB1, KRR1, KRT2, KSR1, KTN1, LAP3, LARP7, LARS1, LAS1L, LATS1, LBR, LCK, LCP1, LCP2, LDHA, LDHB, LGALS3BP, LIG1, LIG3, LIMK1, LIMK2, LIMS1, LMAN1, LMNB1, LMNB2, LNPEP, LRPPRC, LRRC47, LSM2, LSM4, LSM6, LTA4H, M6PR, MACF1, MACROH2A1, MAD2L1, MADD, MAEA, MAGED2, MAGOHB, MAIP1, MAP1A, MAP2K1, MAP2K2, MAP2K3, MAP2K4, MAP2K5, MAP2K6, MAP3K1, MAP3K11, MAP3K12, MAP3K2, MAP3K20, MAP3K21, MAP3K3, MAP3K4, MAP3K5, MAP3K7, MAP3K9, MAP4K1, MAP4K2, MAP4K3, MAP4K4, MAP4K5, MAPK1, MAPK11, MAPK14, MAPK3, MAPK6, MAPK7, MAPK8, MAPK9, MAPKAPK3, MAPKAPK5, MAPRE2, MARK2, MARK3, MARK4, MAST1, MAST3, MAST4, MASTL, MAT2A, MAT2B, MATR3, MBD2, MBD3, MCM2, MCM3, MCM4, MCM5, MCM6, MCM7, MCMBP, MCTS1, MDH1, MDH2, MDN1, ME2, MED1, MED17, MED20, MED23, MELK, MERTK, MICOS13, MINK1, MKNK1, MLEC, MLLT11, MMS19, MMUT, MOB1B, MOB2, MOB4, MOV10, MRPL1, MRPL13, MRPL15, MRPL17, MRPL18, MRPL19, MRPL22, MRPL24, MRPL27, MRPL3, MRPL30, MRPL37, MRPL38, MRPL39, MRPL4, MRPL44, MRPL48, MRPL49, MRPS11, MRPS15, MRPS16, MRPS18A, MRPS18B, MRPS18C, MRPS2, MRPS21, MRPS22, MRPS23, MRPS24, MRPS25, MRPS26, MRPS27, MRPS30, MRPS31, MRPS33, MRPS34, MRPS35, MRPS7, MRPS9, MSI2, MSN, MT-CO2, MTA1, MTA2, MTA3, MTCH2, MTHFD1, MTREX, MYBBP1A, MYEF2, MYH10, MYH9, MYO18A, MYO1G, MZB1, NAA10, NAA15, NAA35, NADSYN1, NAGK, NAMPT, NAP1L1, NAP1L4, NAPA, NAPG, NARS1, NASP, NAT10, NBAS, NCAPD2, NCAPG, NCAPG2, NCAPH, NCBP1, NCKAP1L, NCLN, NDUFA6, NDUFB3, NDUFS2, NDUFS3, NDUFS8, NEK1, NEK2, NEK3, NEK7, NEK9, NFKB1, NFS1, NHP2, NIF3L1, NIP7, NIPSNAP1, NIPSNAP2, NISCH, NKRF, NLK, NME2, NME4, NMRAL1, NMT1, NNT, NOC4L, NOL10, NOMO2, NONO, NOP2, NOP58, NPEPPS, NPLOC4, NPM3, NQO1, NQO2, NRDC, NSDHL, NSF, NSUN2, NUBP2, NUCB2, NUDC, NUDCD1, NUDT14, NUDT21, NUDT5, NUMA1, NUP107, NUP133, NUP155, NUP160, NUP205, NUP210, NUP43, NUP54, NUP58, NUP62, NUP85, NUP93, NUP98, OASL, OCIAD2, OGDH, OGFOD1, OSBP, OSBPL3, OSBPL8, OSGEP, OSTF1, OXCT1, OXSR1, P4HA1, P4HB, PA2G4, PAAF1, PABPC1, PABPC4, PABPN1, PACSIN2, PAFAH1B1, PAICS, PAK1, PAK2, PAK4, PAPSS1, PARP1, PARP16, PARP2, PARVG, PCBP1, PCBP2, PCGF3, PCGF5, PCID2, PCNA, PDCD10, PDCD4, PDCD6IP, PDCL3, PDE12, PDE7A, PDHA1, PDHB, PDHX, PDIA3, PDIA6, PDIK1L, PDPK1, PDS5A, PDS5B, PDXK, PES1, PEX14, PFAS, PFKL, PFKP, PFN1, PGAM1, PGAM5, PGD, PGK1, PHB1, PHB2, PHF5A, PHF6, PHGDH, PHKA1, PHKA2, PHKG2, PIGT, PIH1D1, PIK3C3, PIK3R1, PIK3R4, PIKFYVE, PIM1, PIM3, PIP4K2A, PIP4K2C, PKM, PKMYT1, PKN1, PKN2, PLCG1, PLEC, PLK1, PLK4, PLRG1, PML, PMPCB, PNN, PNP, PNPT1, POGZ, POLD1, POLE3, POLR1C, POLR1D, POLR2A, POLR2B, POLR2C, POLR2E, POLR2G, POLR2H, POLR2K, POLR2L, POLR3A, POLR3B, POLR3C, POLR3F, POP1, POR, PPA1, PPAN, PPAT, PPIA, PPIE, PPIH, PPIL1, PPM1A, PPME1, PPP1CA, PPP1CB, PPP1R10, PPP1R7, PPP1R8, PPP2CA, PPP2R1A, PPP2R2A, PPP2R5D, PPP3R1, PPP4C, PPP4R2, PPP4R3A, PPP4R3B, PPP5C, PPP6C, PPP6R3, PPT1, PPTC7, PRDX1, PRDX2, PRDX3, PRDX4, PRDX6, PREB, PREP, PRKAA1, PRKAB1, PRKAB2, PRKACA, PRKACB, PRKAG1, PRKAG2, PRKAR1A, PRKAR1B, PRKAR2A, PRKCA, PRKCB, PRKCD, PRKCH, PRKCQ, PRKCSH, PRKD2, PRKD3, PRKDC, PRKG2, PRKRA, PRKX, PRMT1, PRMT5, PRPF19, PRPF3, PRPF31, PRPF38A, PRPF4, PRPF6, PRPF8, PRPS2, PSIP1, PSMA1, PSMA2, PSMA3, PSMA4, PSMA5, PSMA6, PSMA7, PSMB1, PSMB10, PSMB2, PSMB3, PSMB4, PSMB5, PSMB6, PSMB7, PSMB8, PSMB9, PSMC1, PSMC2, PSMC3, PSMC4, PSMC5, PSMC6, PSMD1, PSMD11, PSMD12, PSMD13, PSMD14, PSMD2, PSMD3, PSMD4, PSMD5, PSMD6, PSMD7, PSMD8, PSME1, PSME2, PSME3, PSMG2, PSPC1, PTBP1, PTCD3, PTDSS1, PTGES3, PTK2, PTK2B, PTPN1, PTPN6, PTPRC, PTRH2, PUM3, PWP2, PYCR2, RAB11B, RAB14, RAB18, RAB1B, RAB2A, RAB3GAP2, RAB5C, RAB7A, RAB8A, RABGGTA, RABGGTB, RABL3, RAC2, RAD50, RAE1, RAF1, RALY, RAN, RANBP1, RANBP2, RANBP9, RANGAP1, RAP1B, RARS1, RASSF2, RASSF5, RB1, RBBP4, RBBP5, RBBP7, RBM10, RBM17, RBM22, RBM39, RBM8A, RCC1, RCC2, RCL1, RCN2, RCOR1, RECQL, RELA, RFC1, RFC2, RFC3, RFC4, RFC5, RHOA, RHOC, RHOG, RING1, RIOK1, RIOK2, RIOX1, RIPK3, RMND5A, RNASEH2A, RNASEH2B, RNASEH2C, RNF213, RNF40, RNH1, RO60, ROCK1, ROCK2, RPA1, RPA2, RPA3, RPL10A, RPL12, RPL15, RPL17, RPL18A, RPL19, RPL21, RPL23, RPL23A, RPL24, RPL26, RPL27, RPL27A, RPL3, RPL30, RPL32, RPL34, RPL35A, RPL37A, RPL6, RPL7, RPL8, RPLP0, RPN1, RPN2, RPP30, RPRD1B, RPS10, RPS11, RPS12, RPS13, RPS15, RPS16, RPS18, RPS20, RPS24, RPS25, RPS26, RPS27A, RPS3, RPS3A, RPS4X, RPS5, RPS6KA1, RPS6KA3, RPS6KA4, RPS6KA5, RPS6KB1, RPS7, RPS8, RPS9, RPTOR, RRBP1, RRM1, RSBN1L, RSF1, RSL1D1, RSU1, RTCB, RTRAF, RUNX1, RUVBL1, RUVBL2, S100A8, S100A9, SACK1D, SACM1L, SAE1, SAMM50, SAP18, SAP30BP, SARS2, SART3, SATB1, SBNO1, SDHA, SEC13, SEC23A, SEC23B, SEC23IP, SEC24A, SEC24B, SEC24C, SEC61A1, SEH1L, SEL1L, SEPTIN1, SEPTIN6, SEPTIN7, SEPTIN9, SET, SF3A1, SF3A2, SF3A3, SF3B1, SF3B2, SF3B3, SF3B4, SFPQ, SGK3, SGTA, SHMT2, SIK2, SIK3, SIN3A, SKIC8, SLC16A1, SLC25A1, SLC25A10, SLC25A11, SLC25A12, SLC25A22, SLC25A24, SLC25A3, SLC25A4, SLC25A5, SLC3A2, SLFN5, SLK, SMARCA4, SMARCA5, SMARCAD1, SMARCB1, SMARCC1, SMARCC2, SMARCD1, SMARCD2, SMARCE1, SMC1A, SMC2, SMC3, SMC4, SMC5, SMC6, SMCHD1, SMS, SMU1, SND1, SNRK, SNRNP200, SNRNP40, SNRNP70, SNRPA, SNRPA1, SNRPB, SNRPD1, SNRPD3, SNRPE, SNW1, SNX6, SOAT1, SOD1, SON, SORL1, SPC25, SPTAN1, SPTBN1, SPTLC1, SQOR, SRC, SRP54, SRP68, SRP72, SRPK1, SRPK2, SRRT, SRSF10, SRSF3, SSB, SSBP1, SSR1, SSR4, SSRP1, ST13, STAG2, STIM1, STK10, STK16, STK17A, STK17B, STK26, STK3, STK33, STK35, STK38, STK38L, STK39, STK4, STOML2, STRAP, STRBP, STT3A, STT3B, SUCLA2, SUCLG1, SUCLG2, SUGT1, SUPT5H, SURF4, SUZ12, SYK, SYMPK, SYNCRIP, SYNE2, TAF1A, TAF1B, TAF1C, TAF6, TALDO1, TAOK1, TAOK2, TAOK3, TAP1, TAP2, TARDBP, TARS1, TBC1D15, TBCD, TBK1, TBKBP1, TBL1XR1, TBL3, TBP, TCERG1, TCF20, TCP1, TEC, TECR, TERF2, TESK1, TESK2, TFG, TFRC, TGFBR1, TGFBR2, THEMIS, THOC1, THOC2, THOC3, THOC5, THOC6, THOC7, TIMM50, TIPRL, TKT, TLN1, TM9SF3, TMED10, TMED2, TMED3, TMED4, TMED5, TMED7, TMED9, TMEM109, TMEM33, TMEM43, TNIK, TNK2, TNPO1, TNPO2, TNPO3, TOMM70, TOP1, TOP2A, TOP2B, TP53RK, TPI1, TPM3, TPM4, TPP2, TPR, TPRKB, TRAP1, TRAPPC1, TRIM26, TRIM28, TRIM33, TRIM41, TRIP13, TRMT10C, TRMT61A, TRRAP, TSG101, TSLIG3B, TSN, TSNAX, TSR1, TTC1, TTC14, TTC33, TTK, TTLL12, TUBA1C, TUBB, TUBB3, TUBB4A, TUBG1, TUBGCP2, TUBGCP3, TUFM, TWNK, TXK, TXLNA, TXNDC5, TXNL1, TXNRD1, TYK2, U2AF2, U2SURP, UBA1, UBA2, UBA3, UBA6, UBASH3B, UBE2Q1, UBE2R2, UBE3A, UBLCP1, UBR4, UBR5, UCHL3, UCHL5, UCK2, UFL1, UGGT1, UGP2, UHMK1, UHRF1, ULK1, ULK3, UMPS, UNC119B, UNC13D, UNC45A, UPF1, UQCRC1, UQCRC2, USO1, USP11, USP14, USP15, USP4, USP47, USP5, USP7, USP9X, UVRAG, VAC14, VARS1, VAT1, VAV1, VAV3, VBP1, VCP, VDAC1, VDAC2, VDAC3, VIM, VPS11, VPS13C, VPS18, VPS25, VPS26A, VPS26B, VPS29, VPS35, VPS45, VPS4A, VPS4B, VWA8, WARS1, WASF2, WASHC4, WASHC5, WDR1, WDR11, WDR12, WDR18, WDR26, WDR3, WDR33, WDR44, WDR48, WDR5, WDR55, WDR76, WDR77, WEE1, WRNIP1, XAB2, XPNPEP1, XPO1, XPO5, XPO7, XPOT, XRCC5, XRCC6, XRN2, YARS1, YBX1, YBX3, YEATS4, YES1, YME1L1, YWHAB, YWHAE, YWHAG, YWHAH, YWHAQ, YWHAZ, ZAP70, ZBTB11, ZC3H15, ZCCHC8, ZFP62, ZMAT2, ZNF184, ZNF460, ZNF672, ZPR1
Column: mmc6.xlsx-Dinaciclib_kinobeads_assay_8-gene_name

Paper: PMC12076712 (part 13 of 13)
